Paper: PMC3356570
Gene lists read by software from the paper's tables and supplementary files (Rummagene). Names were converted to human gene symbols, whatever the organism studied; row order is not kept.

Column: v1.xml-Table_1-Unnamed_0
Genes (6): CCL17, CXCL10, CXCL11, IL1RN, IL6, TREM1
